Paper: PMC5161439
Source: Rummagene, which extracts columns of genes from supplementary tables. Genes are given as human symbols even where the study used another organism, and not in the table's order.

Column: main.nxml--Gene
Caption: and showed 107 immune-related genes to be significantly different between high- and low-risk disease (**Table 3**)  Genes with A significant upregulation in early high risk disease and B significant upregulation in early low risk PBC. Two-tailed t-test was used as recommended by manufacturer, and genes shown are significant to p < 0.05 with fold change > 1.5 after Benjamini and Hochberg correctionA Increased expression in high-risk PBCHLA-DQB1SOCS1CD24SLAMF1CARD11LY86COL3A2MFGE8CD80FCER2CCL3L1ISG20TNFSF15LAIR2MCAMHLA-GS100BIRF4CXCR4CCL4CXCR3CD34ITGA6BCL2TNFRSF11BRUNX1KLRC1COL3A1TLR6CD83SPNITGAXNLRC5RELBADAIL18CCL13IFI16AMICA1PNMA1SYKTAP1ABCB1CDKN1ASTAT1NFKB2CCND3PRKCEHLA-BPRKCDHLA-ACD59CASP8OAS3ITGB2MAP3K1LAMP2CCL3CDH5LILRB1ICAM1MAPK3CKLFBAXBST2CD47CD68ITGB1PSEN1NRP1IRF2HCKDDX58ILF3B Increased expression in low-risk PBCMMESYT17CCL23IL13RA2MAP2K1CCL14C9C6ARG1MIFC8AHSD11B1DUSP6REPS1RORCC4BPAMARCOAMBPC5LBPC1RATF1FEZ1ITCHC1SECSITC1QBPST6GAL1MAVSRELAFCGR2B
Genes (104): CXCR4, RIGI, STAT1, C1S, MAP2K1, NFKB2, ATF1, HLA-G, ST6GAL1, IRF2, CXCR3, PRKCD, C4BPA, CD34, TAP1, PSEN1, CDH5, C9, ITGB1, BST2, C5, HLA-A, CD83, MARCO, COL3A1, HCK, ILF3, SPN, ADA, FCER2, CCL3, BAX, IRF4, SOCS1, ITGB2, CD47, BCL2, PRKCE, DUSP6, KLRC1, HLA-B, ECSIT, ARG1, ITGAX, ISG20, HLA-DQB1, FEZ1, ITCH, CARD11, MAP3K1, MAPK3, FCGR2B, CD68, IL13RA2, LAIR2, CD59, CCND3, CCL14, C6, ABCB1, HSD11B1, CCL13, RELA, CASP8, LILRB1, CKLF, RORC, CCL4, S100B, C1QBP, CD80, MCAM, RUNX1, MIF, IFI16, RELB, CD24, CCL3L1, LAMP2, TLR6, MME, CDKN1A, SYK, LBP, CCL23, MAVS, ICAM1, SLAMF1, ITGA6, NRP1, REPS1, AMBP, C1R, LY86, OAS3, TNFRSF11B, TNFSF15, PNMA1, JAML, MFGE8, C8A, SYT17, NLRC5, IL18
